Source: Rummagene, which extracts columns of genes from supplementary tables. Genes are given as human symbols even where the study used another organism, and not in the table's order.

Genes (6): FDPS, FNTA, FNTB, HMGCR, ICMT, RCE1
Column: mmc1.pdf-0-Genes

Paper: PMC13742508
